Paper: PMC9536426
Gene lists read by software from the paper's tables and supplementary files (Rummagene). Names were converted to human gene symbols, whatever the organism studied; row order is not kept.

Column: blc-8-blc211633-s001.docx-0-Gene
Caption: or 80%, and all the mutations identified were predicted to be oncogenic (Fig. 2c, **Supplementary Table 1**)  Supplementary Material  Click here for additional data file
Genes (43): ARID1A FAT1 APC FBXW7 BRCA1 ABRAXAS1 PIK3C2G KMT2C ALOX12B EGFR SMARCA4 TERT MTOR REL ERBB2 H3C3 CDKN1A CTCF PIK3CG NRAS RNF43 IRS2 NF1 TP53 ARID2 ARID5B KDR BLM KRAS ZFHX3 AXL CHEK2 EPHA3 NTRK3 FLT1 KIT ATRX ERBB3 PLK2 FGFR3 PALB2 MAP3K13 SMARCB1
